Paper: PMC3728595 (part 4 of 4)
Gene lists read by software from the paper's tables and supplementary files (Rummagene). Names were converted to human gene symbols, whatever the organism studied; row order is not kept.

Column: srep02327-s1.pdf-1622-AP1S2
Caption: Supplementary InformationSupplementary Information
Genes (119): MYO1D KDELR1 RPL37 SPCS1 DERL3 MTHFD2 GNS COTL1 SPATS2 ILF2 PEBP1 SELENOS SH3BGRL TPD52 APOL1 RPS16 GALNT2 UAP1 DUSP5 PRDX4 RPL9 CRELD2 BCL2L11 CREB3L2 APLP2 RPS13 TFEC CAV1 SSR4 FKBP11 TXNDC5 NPC2 ANAPC5 CRISPLD2 EEF1B2 ZDHHC20 GLIPR2 ACSS1 EPSTI1 HLA-DMB EIF5B RPS5 RPS27A CD93 FKBP1A CD3D IGSF6 HK1 TMEM176B THEMIS2 PRDM1 LAMC1 LAX1 DENND5B NAPA PPT1 MGAT1 EPB41L3 EEF1G CCNC CDC42SE2 MYOF MANEA NUP62 KDELR2 AQP3 AGPAT3 FNDC3B TMEM214 MAGT1 GIMAP8 FCER1G KLHL14 EMILIN2 SCPEP1 PLSCR1 APOBEC3G RPL12 RPSA LTA4H RPL24 MS4A6A ANXA2 TMEM258 GCH1 BPNT2 ATP6V1A SLC71A2 IL2RG CD14 SLC7A7 HPSE YWHAE ALDH1A1 CTSA C21orf91 PARP1 MEGF9 ALDH2 RPL36AL LGALS9 CD27 MAGED1 WDFY1 CD163 KIAA0930 GRINA RPL31 RPS8 ISG20 NAGK NAP1L4 EPRS1 BST2 PREB PSMD8 CTSZ RAB10 SPTLC2

Column: srep02327-s1.pdf-1622-RORA
Caption: Supplementary InformationSupplementary Information
Genes (117): CUL9 SLC38A1 FAM107B WDR6 FCRLA LEF1 CASP8 STX7 HIP1R PHF1 QSOX2 MAP4K2 USP20 S100A9 SRSF5 RIPOR1 GRAMD1A TNRC18 CR1 ITGA6 EEIG1 SFI1 FCGRT LRRC25 PAN2 CPPED1 NELL2 PNPLA6 PRAM1 CDC25B HVCN1 CHMP7 FOXO1 PPM1F SIGLEC10 ABR STMN3 PTAFR UBTF FAM117A SBF1 ZRANB2 FCHSD1 WASHC4 DYRK2 DOK3 TNRC6C ANO9 ZNF516 DOP1B CBX7 FCHO1 SGSM3 GRK3 RPL32 IMPDH1 VASP SH2B3 SNN NFE2 MEGF6 SYK HK3 NADK FMNL3 BCL11B NLRC3 ABLIM1 ITGB2 PLPPR2 ARRB1 FCER2 RPL36 ESYT1 SLC7A6 ARHGAP26 ABHD2 COLGALT1 GATAD2B HMOX1 PAX5 CD6 VIM RELT TRAF1 PTPRCAP PCMTD2 TUBGCP6 MAP4K1 ZMIZ1 ANPEP ANKH PICALM ITK PLEK KDM3A SESN1 ZNF266 TET2 WDFY3 GOLGA8B LIMK2 TC2N DIDO1 PLXND1 CYP1B1 ITPR3 PPP1R3E GCC2 RXRA ITGAM ADARB1 RASGRP4 MGAT4A SATB1 EVL JAML

Column: srep02327-s1.pdf-1622-AHR
Caption: Supplementary InformationSupplementary Information
Genes (116): DENND1A CREG1 RTN1 HK2 LILRA3 CD1D FES OSCAR SUSD1 PLAGL2 PHF21A DAPK1 ALDH3B1 EPB41L3 MAFB FGD4 GLB1 NLRC4 CEBPA SLC20A1 NLRP12 DAPP1 ETV6 LEPROT CIITA SPOPL CLMN SLC16A3 CIDEB HMOX1 IFIT3 JUP TLR5 LILRB3 LILRA1 ARHGAP26 GCH1 SCRN1 KLF4 ARHGAP31 YBX3 LILRB1 BTK KDM1B BMF PLXDC2 LGALS3 LGALS2 MS4A14 WDFY3 HLA-DMA APOBEC3A RCBTB2 LILRB4 ADAMTSL4 SHTN1 MAPKAPK3 NAGK LGALS9 NUDT16 SLC2A3 ITPRIPL2 KYNU ALDH1A1 CD33 HHEX CARD16 ANKRD50 TNS3 LPCAT2 SRC LILRA2 LTBR P2RX7 SLC24A4 DUSP3 VAMP3 ADGRE1 SMARCD3 PLSCR1 MYCL MARCKS RP2 SEMA4A SLC27A3 C19orf38 CNDP2 NOD2 PILRA NDST1 SLC8A1 SCARB2 ARHGEF40 SIGLEC1 TBXAS1 RNPEP STX7 PEA15 BRI3 ZNF710 C9orf72 RAB24 TLR7 DOK3 NIBAN2 KIF13A GNB4 RIN2 CYBRD1 B4GALT5 KCNE3 SIRPB2 NDUFS1 WSB2 IER5 SLC43A2

Column: srep02327-s1.pdf-1622-SVIP
Caption: Supplementary InformationSupplementary Information
Genes (44): ZCCHC17 ZC4H2 C1R UNG RLIG1 METTL4 DSC1 NEXMIF GPA33 RASGRP3 SMIM20 BEX3 ZNF585A CDNF HACL2 PLAG1 STRBP SARDH FAHD1 DRC2 TMEM14A TIMM9 NMRAL1 NOL7 SLC20A2 MACROH2A2 MYB CLDN15 CASP6 PBX4 ICOS PLCL1 CDC14B SHISAL2A ADPRM IL23A GCNT4 HID1 GALNT12 BDH2 FBXO32 SELENOM PODXL2 NLGN2

Column: srep02327-s1.pdf-1622-CD33
Caption: Supplementary InformationSupplementary Information
Genes (116): USP33 SMC5 TBC1D12 C5orf15 GLS ITPRID2 RBMS2 RIF1 KLHL18 PRKAG2 BRWD1 ZC3H7A TNKS CDK12 GDAP2 EPC2 SEC23IP KIF13B ZFC3H1 RUNX1 TRPM7 RUFY3 SLC25A24 ECPAS CARD6 ZNF189 XPR1 ERAP1 CNTRL AKAP12 NBPF10 PRKX ZBED6 PROSER1 ATP6V0D1 GOLGA3 YWHAE FOXN2 CHD1 FAM241A ROCK2 ALDOA NHLRC2 BMPR2 HACD4 LY86 APC AGPS STX6 NFAT5 FAM91A1 PRR14L ZSWIM6 SPECC1 TSHZ3 SNX30 CES1 SESTD1 CPM MTCL2 HGF MOB1B GLUD1 DYNC1LI2 TMOD2 FOXK1 SAMSN1 HMBOX1 SLC31A1 PHACTR2 GABARAP ITGAV PNKD BPTF RIN2 PIK3C2A MCEMP1 ATXN7 CLINT1 ATF7 SLFN11 PADI4 SACS CEP170 SPAG9 DST FCGR2C ST14 FNDC3A UGGT1 ZFHX3 SLC15A3 PTAR1 AFF4 ZFYVE16 WDFY2 SLC35A1 CLOCK P2RX7 TNRC6B GTF3C4 FGD6 UBR5 LHFPL2 KRAS KIF3B HECTD4 DMXL1 NCEH1 HECTD1 BDP1 RAPGEF2 ZNF518A EXOC5 DIPK2A ATP10D

Column: srep02327-s1.pdf-1622-PIM3
Caption: Supplementary InformationSupplementary Information
Genes (96): AOC2 NCR3 MS4A2 MYL6B MAGEF1 OTUD7B TNFRSF8 WHR1 SSBP1 RAB9A PARM1 EAPP VMA22 PAICS MIEF2 NR1H2 GFPT1 ALKBH6 BBC3 NUDT16L1 TUBGCP4 SLC2A1 NDUFB8 UROD TAF12 KRT18 ELP5 METTL6 ANXA2R ERLEC1 DDRGK1 INTS15 TPPP GIPC1 ABCF3 TIGD1 FRG1 MAPK13 NELFE PRDX5 KLHL21 INPP5K RPS19BP1 PTPA MPND PSMB3 CPSF6 LAX1 RAMP1 OBSCN PPP2R2B CIAPIN1 RICTOR NOS3 VPS13A COX6C PI3 ANKRD28 URM1 IER5L GSDMA THEM6 TMEM161A NAT14 FANCI SLC25A16 ITPRIP GPM6B EDA PLEKHF1 MSRB1 PPIF NR1H3 WDR24 CBX5 TUBA1A BSG ATRIP NMRAL1 TNIP2 OAZ2 IFT43 FBXO2 USP53 NME4 JAKMIP2 SNX11 CDCA7L UBOX5 MZT2B UPK3A GCSAM RGS3 TMEM203 LY75 GSTT1

Column: srep02327-s1.pdf-1622-LIME1
Caption: Supplementary InformationSupplementary Information
Genes (119): SLC43A2 ARFGAP1 SPPL2B MLLT1 PLEKHM2 TECPR1 CORO1B DEF8 PPDPF INPPL1 FZR1 CAMTA2 PGAP6 HPS1 GPAA1 PKM ZNF646 WDR81 UPF1 NDRG1 PHRF1 AP5Z1 RNH1 TRAPPC14 MOGS TTYH3 UBA1 TSC2 SUPT5H RAB1B HK3 PPP6R2 DOK3 PRR12 EDC4 ULK1 NFKB2 OGDH POLR2E DRAP1 ABR CPSF1 SZT2 TBC1D9B AIP ATG2A BTBD2 MGRN1 SLC4A2 LTBP4 CAPN15 SCAF1 COPE ZSWIM8 REXO1 LMF2 STXBP2 RIPOR1 CROCC HDAC10 SPSB3 LMAN2 SLC75A1 NR1H2 RAVER1 ATP13A1 GAA MEGF6 CLCN7 CHPF2 TSPO CCM2 EHMT2 IQSEC1 ALDH16A1 UBXN11 SF3A2 POU2F2 TNIP1 SDF4 HGS STRN4 ANXA11 SH3TC1 RABL6 IGSF8 GRINA DOK2 NCLN SYNGR2 SLC12A9 ARID5A KDM4B GZMM SIN3B EPN1 ZNF335 GSTP1 VARS1 FHIP2B DDX54 PNPLA6 MAN2C1 PDLIM2 SYMPK PRPF19 RALY APOBR STAB1 ARL6IP4 MYO18A HDAC5 USP20 PSMB10 ARHGAP1 AP2A1 ACAP3 SETD1B MAN2B2

Column: srep02327-s1.pdf-1622-ZBTB7B
Caption: Supplementary InformationSupplementary Information
Genes (118): TGFBR1 ATG2A DDX60 LMAN2 ARHGDIA TTYH3 GNB2 ID2 ARHGEF11 ST3GAL2 KLRF1 PISD CORO1B MID1IP1 AP5Z1 ADAP1 MGRN1 PLD3 ATP13A3 MED25 SMARCA5 SLC12A7 MAP3K11 SCRIB EPS15 DOT1L ARID5A MSL2 STRN4 UBXN11 MOGS SLC12A9 CBFA2T3 MFN2 METRNL PNPLA6 DEF6 ABR MTCH1 STXBP2 NUP214 TBC1D9B HFE DOK2 PKM STK26 SLC75A1 SLC25A11 FLII INTS1 RB1CC1 SH2D1B LMF2 FBXO44 SNRNP70 LTBP4 PKN1 IDS KDM6B PYHIN1 PPP6R2 OTUB1 MYO18A SYT11 CPD PTGDR VCPIP1 GTPBP2 TNK2 DR1 FKBP8 ELF1 TRPV2 MAP7D1 SELENOO ZNF646 SDF4 CAPN15 TARP SYMPK C1orf21 CLCN7 FBXW5 DLG4 BRAT1 WWP2 KLRG1 FGD3 PIP5K1C RABEP2 RAP2C ZYX CYRIB USP20 GLCCI1 PKD1 GRINA CDK17 ESRRA GZMM MAPK1 GNG2 ADAMTSL4 HPS6 CHMP1A RAB27A PRR12 P2RX1 ZC3H3 ZSWIM8 ELL PPP1R9B SZT2 FBRS SYTL2 FZR1 KLHL22 KIAA0930

Column: srep02327-s1.pdf-1622-IRF3
Caption: Supplementary InformationSupplementary Information
Genes (112): CEP120 KCTD7 LRATD2 LRIG1 TXLNG TCEA3 LMO7 CD38 ZNF737 SORBS3 DDX11 HPCAL4 ZNF766 HABP4 ACSL6 VSIG1 SNRPA1 ANK3 NLGN2 ZNF721 SIRPG SKAP1 POU6F1 COBLL1 NSG1 NOG SLC5A6 ABHD14B UNC119B BCAS4 NT5E LOC728743 GRAP CENPK KLHL14 DPH5 PRPF39 SNED1 NPDC1 SMYD5 SH3YL1 LAT GRAMD1A TOMM7 HAUS5 DZIP3 PLCD1 RPL36AL UTP14A LYRM7 DPP4 FCGBP HOOK1 DHRS13 ARHGAP15 TUBE1 INPP5E ZNF83 ACACB C14orf132 TSHZ2 TESPA1 GPRASP1 RABL2B TSSK3 CTLA4 GPR180 ZNF805 OSBPL10 ATIC FAM117A BCR USP36 AGAP2 SEPHS1 REX1BD ANKRD36 EXOG NPHP3 P2RY10 TNFRSF25 SETD1A COX7C SH2D3A OCIAD2 PCYT2 TCOF1 MFGE8 FBXL16 DNMT3A COMMD6 ZDHHC2 FOXO1 BICDL1 HADH TSPYL2 DENND5B PLXNA1 AK5 AKTIP PLEKHG4 SLAMF1 THEM4 MYO19 OXCT1 FBXW4 ANKZF1 FLT3LG ZNF559 SLC39A8 GZMK THBS3

Column: srep02327-s1.pdf-1622-ATIC
Caption: Supplementary InformationSupplementary Information
Genes (111): PLBD1 TXLNG SIRPB1 CCR1 PLXNA1 TCOF1 EDARADD C14orf132 AK5 DBP CD33 AKTIP TNFRSF25 STX11 NT5E PGD ZNF830 LILRA5 IGF1R CXCL16 DNMT3A DDX11 LRIG1 SNRPA1 ANK3 SSTR3 THEMIS2 SLAMF1 SLC8A1 HPCAL4 ZDHHC23 PHF1 GSTO1 PLCD1 TNK1 MUTYH ZNF766 THBS3 SH3YL1 ASIC1 FBXL16 TCN2 LY9 LRATD2 ZNF420 LILRA3 ZDHHC2 SORBS3 UTP14A B3GLCT TRAF5 GRINA YBEY PEBP1 CAMKK2 FBXW4 TESPA1 G6PD DENND11 PLEKHG4 HABP4 CYBRD1 TCEA3 OCIAD2 ZNF83 CACNA1I THEM4 TLR4 VSIG1 ZNF385A CAPG BICDL1 CTSB ZNF559 PDE6B CARMIL2 ITGAM SEPHS1 TSHZ2 BCAS4 SERGEF ADGRG6 URGCP HINT1 DOK2 C19orf38 CTLA4 RABL2B SLC39A8 TUBE1 SMYD5 KIF21A OBSCN C11orf68 HADH HAUS5 SLC5A6 OXCT1 TGFBI SPTBN1 LGALS1 CFP GPRASP1 ZNF737 SVBP SH2D3A ZFP41 FAAH2 NOG NPDC1 TSTD1

Column: srep02327-s1.pdf-1622-NID1
Caption: Supplementary InformationSupplementary Information
Genes (114): KIAA0513 DPYSL2 LAP3 IFNGR2 LHFPL2 SFI1 RASA4 TNS3 RIN2 PCTP ANKH MDN1 SLC1A5 NAGK RETN PARVB MCTP1 EVI5 OSBPL10 NLRP12 GAA ALDH3B1 NLN CD151 SORT1 UBXN11 TIMP2 SGMS2 COTL1 LILRA6 LILRB4 RXRA CYFIP1 CTSA DAPK1 SIRAL1 FNIP2 UBR5 TNFRSF1B NPHP3 NOD2 P2RY10 PLIN3 CLEC12B SRC ADAP2 KLHL14 NPC2 ADAM9 HPSE DAB2 NIBAN2 FCN1 CYP1B1 TXNDC5 S100A12 SASH1 AFMID SESTD1 NPL MYD88 MAML3 ZNF516 NRG1 ANKRD36 BRI3 RNF144B PRAM1 TOR4A NCKAP5L MAP3K8 TTYH3 GCNT1 OSCAR EMILIN2 VENTX CSTA PID1 SERPINA1 RNASE2 SUSD1 RP2 KMT2A RTN1 HOMER3 TNFRSF1A SNX10 PPARGC1B PILRA ITGAV RAB24 SECTM1 SLC24A4 MOB3B ATF5 DPYD OAS1 GCH1 SCPEP1 GSN LILRA2 LILRA1 MCOLN1 ANKZF1 FOSL2 RNF146 JDP2 SIGLEC14 ATG7 SETD1A MYO19 PSTPIP2 SIRPB2 DOK1

Column: srep02327-s1.pdf-1623-ZEB2
Caption: Supplementary InformationSupplementary Information
Genes (115): HDAC7 PSIP1 TAGLN ASXL1 ANKZF1 GLIPR1 CUX1 SNX22 FAM110A TBC1D4 AGAP2 IL11RA TSPYL2 FHIP2B DDHD2 LYL1 BIN1 TLR2 BTLA NPL WDR59 KANSL3 DCAF16 TNFRSF25 ZNF33B SYNGAP1 TET3 TTC3 CHST15 ATP11A LTBP4 VAV2 FAM219B AP2A1 ADAP1 RNF130 CARMIL2 RRP12 RPS15A KIF2A CLCN7 CARD11 SLC26A11 RHPN1 CLEC2D DENND1C FOSL2 RTKN2 COL18A1 SH2D1A HOOK3 TTC9 PYGL MAPK14 NT5E DEF6 FOXP1 MAP3K3 PLPP5 ZNF529 COL19A1 GOLGA8A PDE4DIP GAPT CYLD STK35 MAP3K8 IFNGR1 NR2C1 NEK6 PLEKHA1 PASK ZNF117 NCF2 RNF144B LST1 VASH1 DPP4 SLAMF6 PDE3B ZNF83 HLA-DQB1 UNC119 ZC3H12D SQSTM1 DENND2D RALGDS SLC16A3 VAMP2 SLC24A4 LOC728392 POU6F1 CACNA1I LILRB3 TRAF5 DTX4 SULF2 ETS2 NFRKB ZEB1 KIAA0513 ZNF337 PLXNB2 MPRIP OFD1 TUT4 ZNF737 DCAF8 TIGIT FCRL5 PDCD4 RNPEP INPP4B CFD SPIN3

Column: srep02327-s1.pdf-1623-ZSWIM6
Caption: Supplementary InformationSupplementary Information
Genes (78): ITSN1 ATG7 ULK2 BMP2K SLC22A16 DRAM1 SAMD4A ASGR1 ADAP2 C3 CMTM1 CLEC4A RIN1 SLC39A11 IQSEC2 ICAM1 HAVCR2 SCARF1 TLR6 RAB12 FUT4 MPZL2 MARCO PVR SH3PXD2B RUFY4 EVI5 HGF VPS37C SASH1 KIF13B TMEM106A FCGR2C TOM1 ZNF185 ARID3A UAP1L1 ATG4C CALHM6 LATS2 MED12L BTBD3 ABHD3 DSC2 PID1 SHROOM1 PLIN3 FAM234B CPED1 MT2A FADS1 STARD8 MMP17 GALNT6 CDK19 SPECC1 FMNL2 BTN2A2 ALPK1 PLB1 ZNF438 ARSB SDC3 CHN2 HYAL2 ZBTB47 CAMK1 PXK TMTC1 CMPK2 MAML3 SIGLEC14 OAF RUSC2 PUDP FLVCR2 TMEM140 STS

Column: srep02327-s1.pdf-1623-IPO9
Caption: Supplementary InformationSupplementary Information
Genes (82): MPHOSPH9 GNAL FLVCR1 GPR180 ANKRD36 UBR1 SLC35B4 YIPF6 ZNF93 HELB GPR35 SMURF1 S100A11 LRP12 PHC3 ITGB8 KIF3A HEATR5B GNE GSN MAP9 RBPMS SLC38A7 LETM2 ZNF785 RIMKLB GOLT1B TIMM21 SETD5 FADS2 BBOF1 MUC20 C1GALT1C1 BLZF1 PSMD14 LRP3 SH2D3C DAAM1 RTL5 ZNF608 GPR141 EIF4E ZNF621 CSPP1 TULP4 CEP192 ZNF37A NEDD4L POLR3A SPG11 DPY19L3 ANGEL2 ENTPD7 CHORDC1 IGSF9B HUS1 MOB3B SLC25A51 GUF1 SLFN12 ERCC6L2 ZNF121 TMEM70 NSD2 DGKH BACE1 RFX3 LCORL FER CEP290 KANSL1L TTN CDKL5 XPO5 GCNT2 RALGAPA1 SLFN12L ZNF484 CLTCL1 SUZ12 LPAR1 HIVEP1

Column: srep02327-s1.pdf-1623-MAPK13_RFX3
Caption: Supplementary InformationSupplementary Information
Genes (53): FER SLC25A16 CARD6 GPM6B GNAL RBPMS CD2 RBMS2 YWHAE SESTD1 ZNF121 P2RX7 TFEC MUC20 PRKAG2 ST14 GCSAM RHOH LCORL CDKL5 SLC24A4 CPM HARS1 CLTCL1 C9orf72 BBOF1 LY75 ZNF484 LY9 LRP12 FGD4 FBL C5orf15 SPECC1 ADAM9 SLC35B4 MOB3B ENTPD7 SLC35A1 RTL5 GCNT2 GPR141 LETM2 MAGEF1 ZNF785 FCGR2C NEDD4L KRT18 ZNF608 ZNF93 RPS12 CORO1C CSPP1

Column: srep02327-s1.pdf-1623-TUFM
Caption: Supplementary InformationSupplementary Information
Genes (117): TP53I13 CYC1 SELENOO USP5 TRMT1 MAP2K7 RAD23A TEX264 CDK2AP2 PISD MIGA2 TUT1 NELFB ZNF687 AAMP INTS11 GPS1 MAP3K10 STK11IP PHF19 SLC1A5 MEN1 CBFA2T3 NEURL4 SLC27A3 GGA1 SIRT7 PTOV1 SLC25A29 HLA-G KIAA0930 ANO8 CRTC1 SLC19A1 SHARPIN DNAJC4 TCF3 ALDH3B1 P2RX1 SIPA1L3 HPS6 FBXO44 POLD4 ELL DOT1L RAI1 CD4 ACAA1 RABEP2 CC2D1A OTUB1 MTCH1 SCRIB PLD3 WWP2 CARM1 PIP5K1C SLC52A2 CIITA PRAM1 PLXND1 FGFRL1 GSK3A YIPF3 LRRC41 GTPBP2 TELO2 ZDHHC8 NDOR1 ESRRA HDAC6 PTPN23 GPX4 TPCN1 MROH1 MID1IP1 IRF2BP1 ADAP1 ZNF710 POLD1 CHMP1A BRF1 ATP11A MFN2 HPCAL1 TRAF7 SLC12A7 MED25 ARRDC1 NUP214 ENTPD6 ATP13A2 TOM1 PNKP RBM42 MAEA BCL3 TMEM129 ZNF598 ZC3H3 ABCF3 PPP4C RPS6KB2 ARHGEF11 ABCD1 COMT TRPV2 ST3GAL2 BRAT1 HIP1R MICALL1 SPNS1 DDX39A DVL1 HECTD3 ADGRE2 E4F1

Column: srep02327-s1.pdf-1623-ARF4
Caption: Supplementary InformationSupplementary Information
Genes (117): DSTN MPHOSPH6 SUCO USP5 PDE6D PSMA2 ZBTB44 MEGF6 RAD17 SETD3 URI1 GPR160 UFM1 SCYL2 ABHD13 LNPK MRPL42 DDX1 DNAJC8 ARV1 ERH MED4 SMC3 SSR3 THOC7 ATF1 SH3BGRL CLPX SH3BP5 ZNF335 SKAP1 CUTC FTL RPS6KB1 NUBPL NEURL4 TC2N FBXO33 DCK DDX6 NCLN SCFD1 CCNC ABCB1 SLMAP TPD52 LYAR ANXA11 VAV3 PM20D2 DENND6A PCGF5 LANCL1 PDIA3 POLR2B SLC25A32 MAP2K4 TSN RSBN1 LSM3 VAMP4 RAD21 COPS2 RRP15 EIF2S1 MRPS33 EHMT2 PPP2R3C CNOT6L BZW1 ATP13A1 PCNA ACADM DNAJC24 KIF5B TECPR1 FKBP3 TPCN1 SACS NARS1 CD69 RBM34 NDUFA1 GGA1 SCAMP1 YPEL3 CSNK1G3 KDSR TAB3 COX7B ZNF189 NDUFA12 MSH2 TUFM ZNF654 TAF7 ZDHHC20 LAMTOR2 FAF1 C1GALT1 HMGCS1 TBK1 RALA NDUFA5 BNIP2 GOT1 MRPL13 THEMIS ITM2A ATP5PF MAPK9 ARLN CRTAM PLEKHM2 RRAGC AMD1 PPP2R5C

Column: srep02327-s1.pdf-1623-MAML3_DBP
Caption: Supplementary InformationSupplementary Information
Genes (35): MAP3K8 TMED8 SIRAL1 CACNA2D3 ITGAV SLC4A8 UBTD1 VENTX NOPCHAP1 ITSN1 SLITRK4 KCNC3 GCNT1 ATG7 RAB34 KCTD21 C11orf68 CLEC12B P2RY12 AFMID RSAD2 CCDC9B GUCY1B1 RETN NRG1 JDP2 HGF EVI5 SPRED2 NUDT19 MMP17 AIFM3 ASGR1 MILR1 HOMER3

Column: srep02327-s1.pdf-1623-MFGE8_LPCAT2
Caption: Supplementary InformationSupplementary Information
Genes (77): TMED8 KYNU MMP17 TYROBP KCNC3 ARSD ZNF789 KCTD21 EXOG TSSK3 TNFSF13 CYP2S1 AIFM3 PFKFB4 MILR1 PECAM1 BLVRB HGF PRKACA SLC31A2 GNA15 ATOSB RNF130 LGALS2 PPOX ASGR1 BCL2L12 IRF3 TTC3 KRABD2 IDH1 NDST1 PLA2G4A PLSCR1 ANKRD50 GRAP SLC31A1 MYOF NUDT19 HNMT GPBAR1 FES P2RY12 ITSN1 APOBEC3A SLC4A8 DZIP3 APLP2 NLGN2 LTBR LOC728743 NOPCHAP1 POU6F1 CLEC4E UBTD1 PRPF39 ZNF805 VDR PLXDC2 MTMR11 REX1BD TSPAN4 FLVCR2 CACNA2D3 SBSPON DRAM1 STXBP1 MCEMP1 NFAM1 CD300C CCDC149 INPP5E RAB23 SPRED2 MAP3K20 RSAD2 LYRM7

Column: srep02327-s1.pdf-1624-FKBP11
Caption: Supplementary InformationSupplementary Information
Genes (114): PPP3CC SND1 ADARB1 METTL3 UBE2D2 ZNF507 FMNL3 CAD NFRKB RNF19A CEP250 SSR4 CD81 USP36 ZNF33B ZNF337 EXOSC10 LRRN3 TMEM50B USP11 RTKN2 DDHD2 CEP120 GZMK RPN1 SIRPG CFAP97 TMEM214 CUL9 SIDT1 VCP PRKCQ NXPE3 DARS1 ALDH18A1 INPP4B OSBPL3 DNMT3A SRSF8 ZNF664 CLDND1 MYDGF KIF22 LIG1 ERLEC1 FAM117A SH2D1A LTBP4 FCGBP GATAD2B TGFBR3 NOP58 ITM2A TNPO2 FAM219B B4GALT3 DENND5B HMGN1 CHD7 ENO2 SKAP1 MTERF4 FCRL3 NUCB2 SMARCD1 BACH2 C12orf57 BRPF3 LANCL1 OXCT1 PPP1R3E GALT SEC24A AGAP2 THEM4 ARID5B PTPN4 SESN1 GRAMD1A ATP13A1 WDR59 BICDL1 PCNX2 H2AZ2 ZC3H12D URI1 KAT2A RPA1 RPL36AL THEMIS TNIK PTPN7 CD79B ZMYND11 ZNF831 PLPP5 ISG20 PDE4B CAMK4 SFXN1 CEP68 FHIP2B FCHSD1 UBALD2 PPWD1 KHDC4 ABCD2 CDK10 MFHAS1 PLEKHA1 GYPC CD59 ANKRD28 CPNE5

Column: srep02327-s1.pdf-1624-CAST
Caption: Supplementary InformationSupplementary Information
Genes (117): SLFN5 CREB3 VAMP3 POLR2L PRELID1 MOXD1 FBXO6 ZNF639 BCKDK APOBEC3A FOLR3 NUGGC LSM6 LPCAT2 SMCO4 MEFV POGLUT3 TTC7A IDH1 CAPG SRC RPL14 PRDX2 CD3E KDM1B MAN2B1 MAP3K20 MYD88 SLC1A5 TCN2 LILRB1 ATP5PO PHGDH HACD3 IPO4 RPA2 GSTP1 LGALS3 STS FLVCR2 CFP MCTP1 HID1 TECR PFKP NUMB GPX7 FLT3LG ANKRD28 DERL2 CD86 SLC31A1 POLR2D MCPH1 DMXL2 FKBP2 NDUFV2 NDUFB11 RP2 EZH2 SMC4 CUTA SLC20A1 TICAM1 FAR1 FUCA2 TMEM176A ALG5 HAX1 C2 SLC43A3 CNPY2 WFS1 UBAP2 KYNU RPA1 DENND1A PAICS NAIP CYRIA HIBCH SDC3 BLVRA OTULINL ADH5 CEP97 IARS1 DIPK1A CDK6 PLEKHB2 SPG21 CORO1C PRKRA EBP SLC7A5 LTAP1 FGD2 CEP128 ALDH1L2 NDST1 TXNL4A SAE1 LIMA1 NIPSNAP3A SMARCD1 ARL8B ST6GAL1 NPTN PIP4K2C RPL13A SPCS2 SIRPB1 URI1 GPBAR1 GCN1 SBDS TMEM263

Column: srep02327-s1.pdf-1624-KIAA0889
Caption: Supplementary InformationSupplementary Information
Genes (115): ADAT2 SEMA7A PRKCH TKT C9orf72 PFKFB4 FCGBP TMEM50B CD36 KIF13B CNOT11 SNAP23 KIF3A ZNF710 LILRA2 PLAGL2 TBC1D2 CD300LB METTL3 THBD PLEKHG1 NLRP12 ZNF783 NCKAP1L PCED1B WDR19 AKT3 ZNF671 FKBP15 LRRC37B TTYH3 ARMH1 RPS7 SLC36A1 ULK3 CD1D MACROH2A1 CPNE1 PITPNC1 EPN1 KCTD5 MAFB TTLL4 TESPA1 RASSF4 USP36 LUC7L CD79A FBXO44 TCF7L2 IPCEF1 P2RY10 VAMP1 OGFRL1 SIRPA ZSWIM6 MAL P2RX5 SKAP1 C10orf105 LAT FGD4 KLHL3 CEP68 USP11 KLF11 PPP1R2 CHD7 NHSL2 SLC2A6 PLCD1 BICDL1 OSBPL11 CBFA2T3 SLC35E2B ZNF248 CMTM3 ARID5B KLF8 STRN4 ZNF84 SLC37A2 GPRASP1 APAF1 PATJ PKIG CORO2A NHERF1 IKZF3 TPP2 AEBP1 MTERF4 KCTD7 ZNF721 NUP210 RUNX2 TRABD2A PRDM8 EXOSC10 DUSP16 UNC93B1 MANBA APOBR ELF4 WWP1 BTK CENPK KHDC4 RRM2B BMF ST14 VMAC ZNF831 SPATA13 CDC37L1

Column: srep02327-s1.pdf-1624-ARID3A
Caption: Supplementary InformationSupplementary Information
Genes (98): MOGS AURKAIP1 ZNF189 TMEM129 OPLAH ZNF688 C1orf159 SIVA1 ATG2A AMDHD2 NUBPL ROMO1 POLR2J GTPBP2 RALY ABCD1 DDR1 CAST GSK3A IER5L SLC25A29 SCO2 CYP2S1 SPSB3 LCAT GPAA1 SPATA2 BRF1 PIGQ MEN1 NOTCH1 KATNB1 EHMT2 LAMTOR2 CDK2AP2 HOMER3 USP35 ABCF3 FBXL8 ZC3H3 G6PC3 BANP KPTN RPP25 DPP4 CCDC9 FAM204A LTBP4 SLC52A2 MAEA S1PR4 ABTB1 MED25 CHPF L3MBTL1 EFNB1 SLC19A1 LINGO3 TSSC4 ZNF703 HPS6 MICALL1 SLC35A2 BTBD2 CLDN15 IRF2BP1 FUOM FBXL15 ZNF444 KLHL17 SAMD1 RGS12 ERF LRWD1 NT5C IGSF8 MAP3K10 MID1IP1 MPHOSPH6 FBXO44 WDR18 PDLIM7 CCDC142 IMP4 PDCD1 TUT1 PYCR3 RABEP2 DNM2 RBM42 GLUD1 FGFRL1 ZDHHC24 EEPD1 ZNF574 HECTD3 ATOH8 BCL3

Column: srep02327-s1.pdf-1624-TSEN15
Caption: Supplementary InformationSupplementary Information
Genes (115): TMEM242 ENPP5 IBTK CRTAM COMMD2 AIMP1 LYPLA1 KIAA0232 SUCO SLMAP ATP5PF METTL18 PRPSAP2 FBXO33 ADAM10 FAF1 DPH3 ISCA1 CCDC47 LRRCC1 G2E3 NAA30 PTPN2 MRPL42 DDX1 ARSK BCL2A1 TTC3 MAPK9 ARPC3 MANEA ERH SRP19 CA5B CDK6 RAD17 MIGA1 TBL1XR1 TOMM20 FKBP3 VEZT CCT8 MICU2 SLC4A10 TTC39C OCIAD2 MED4 ELOC IGBP1 RALA PCNA KIF21B RGS9 DPY30 NDUFA1 ELMOD2 ICE2 PM20D2 ERO1A PITPNB GABPA HIBCH MDH1 PSPC1 GPR160 RRAS2 FANCI PSMA2 CCNC PRELID3B KDSR LSM3 MANF PDE6D MRPL3 RBM8A CLPX YAF2 PBRM1 CUTC SF3A3 PTPN11 VPS26A OBI1 ACADSB LANCL1 ABHD13 ACTR10 CEP57 NXPE3 COPS2 EIF3M AMMECR1 GABPB1 ARID5A SERP1 SMAD2 PIGK TIPRL ACADM ZNF286A FXR1 CSNK1G3 NUS1 SLC35D1 SLC25A32 PRPS1 ATG5 C2orf69 USP38 THOC7 GOT1 RRAGC ATP6AP2 TSN

Column: srep02327-s1.pdf-1625-FBXO44
Caption: Supplementary InformationSupplementary Information
Genes (115): FCRL1 GFPT1 SP140 PLXDC1 EIF2AK3 LUC7L POU6F1 TBC1D17 BLK GSDMB COL18A1 VSIG1 BCL2L11 SP4 EPHX2 DUT IFT80 CUTA FCRL5 PLEKHB1 ODF2L PDE4D OSBPL7 FBXW4 SPIN3 CA5B KANSL3 KLHL14 ADH5 SLC25A42 METTL17 GATA3 KCTD7 ICOS NT5E NIPA1 TSEN54 LAMC1 CXCR3 PLCH2 PITPNC1 DNAJB11 ASNS DLST GOLGA7B ZEB1 DERL3 ZNF274 SH3GLB2 CBLB SIT1 SAE1 CENPK SLC26A11 HMOX2 SRPK1 SLAMF1 TMEM263 DCAF16 KLHL3 LRATD2 UXT CD22 ARHGAP5 VOPP1 SOCS2 NR2C1 HAUS5 ATP6V0E2 AMIGO2 COG1 MANEA AXIN2 SLC35D1 PRDX2 RPA2 PRMT1 ZNF529 GNL3 SPCS1 EIF5B ZNF84 PAICS CD8B NMRK1 HMCES DZIP3 ZNF107 SYNJ2 P2RY10 PATJ MYO1D EPHA4 LTK RUNX2 ZNF101 MORC2 CCNC OCIAD2 USP53 AP3M2 SF3A2 PREB S100PBP STN1 NAE1 HAX1 ACSL6 AMZ2 LPCAT4 ATP5PO QSOX2 EIF2D TECR COBLL1

Column: srep02327-s1.pdf-1625-ENPP5
Caption: Supplementary InformationSupplementary Information
Genes (46): PLGRKT DPY30 MRPS33 CUTC CAPG TMEM242 DIPK1A HIBCH METTL18 GOT1 GLCCI1 DNAJC24 RBM8A OCIAD2 NDUFAF6 RRAGC NQO1 DNAJC15 GPR160 ZNF286A CYP2S1 ABCB1 NUBPL MANEA NAA30 RRAS2 CCT6B ASB3 RGS9 PDE6D FANCI FAM110C DNAJC19 MSH2 FBXO33 PCNA TTC32 ISCA1 LANCL3 AMMECR1 FUOM ZNF189 ARSK ERCC1 NIBAN2 MBLAC2

Column: srep02327-s1.pdf-1625-MRPS33
Caption: Supplementary InformationSupplementary Information
Genes (60): ADAT3 TTC32 TRPV2 ST13 MXD4 MAN2B2 DNAJC15 TP53I13 EIF2S1 PJA2 MBLAC2 DNAJC19 SCAMP1 COX7B BTBD8 ASB3 MRPL13 METRNL DRAP1 ANKMY2 NQO1 MLYCD SETDB2 KLHL22 ELL FAM110C CCT6B SCFD1 BNIP2 C5orf22 PSD4 RTTN BCLAF1 KLHL15 OSBPL7 ARV1 MXD3 FZR1 BCAP29 LANCL3 GZMM PLGRKT YPEL3 DDX39A ZBED11 RRP15 BLOC1S2 VBP1 NRIP1 DNAJC24 DIPK1A EPB42 TAB3 AGFG1 NARS1 PAOX NDUFAF6 PCBP4 HMGCS1 CCDC112

Column: srep02327-s1.pdf-1625-ATRX
Caption: Supplementary InformationSupplementary Information
Genes (37): NCK1 ACP5 RPUSD1 BTBD8 VEZT LANCL3 CCL4 MICU2 HSD17B12 TOR2A PGAP6 ELOC EEPD1 FBXL8 PLBD2 TIPRL PARP10 PCBP4 VPS26A MANEA CHPF RAVER1 ZBED11 POLD1 ARSK PPDPF ISCA1 TRAF7 ASB3 ARPP19 IBTK INTS11 TBC1D10C LRRCC1 CES2 PAGR1 HPCAL1

Column: srep02327-s1.pdf-1626-CLIP2
Caption: Supplementary InformationSupplementary Information
Genes (98): ABCB4 ABI3 GAA GGT7 MMP17 CD96 APBB1 CCDC57 AK1 CBLB OSBPL7 KLHDC4 SLC30A4 RPS6 SIGLEC7 ZNF181 OGFR EBF1 PLXNA1 ENO2 SLC15A3 TTC16 MPP1 RBP7 FAN1 AGAP3 RETREG1 ORMDL3 ZNF331 PIK3AP1 PRKCA BLVRB TIMP2 ACVR2B SNX2 CXCL16 GPX1 HOOK2 DOCK9 TPM2 SCARF1 ELP1 DPH5 ZNF91 ADGRE1 ACP3 ARL8A IRF5 RGCC DHRS3 LILRA5 PCNX2 USP53 ABCB1 PRKCQ PTGIR BCL2L2 AKTIP PLCH2 NR1D1 VSIG1 FES PVR ZNF251 ZNF507 ZNF138 TCF3 CPED1 NFIC CCDC66 ANKS6 PEMT ADGRD1 UBE2W CD151 CNKSR2 WDR73 TRMT2B HAUS5 ZNF540 GPR35 GNB5 ERMAP MRAS KCNH8 PNKD DAPK1 MIER2 KCTD12 DAGLA NRF1 DRC2 KLF12 FBXO46 DGCR6L NVL LMO7 MERTK

Column: srep02327-s1.pdf-1627-ADAT2
Caption: Supplementary InformationSupplementary Information
Genes (103): ATF7IP2 LIN54 CNPY2 LAMA5 C3orf18 PRAG1 FBXO3 HIBCH RAB30 TOP6BL SLC25A38 CREB3L2 NTAN1 GTF2H4 UQCRH FCER2 NIBAN3 NRF1 WDR19 POGLUT3 RUVBL1 NSUN6 GALM PCYT2 PI4K2B AEBP1 POLR1E CEP97 NVL CUTC ZNF639 PTPRM MRPL9 ISYNA1 TAF9B TRAF3IP2 NDUFB11 ZNF14 NDUFV2 MID2 PITPNB SLC7A5 MORC4 CEP128 TTC16 CHST12 PLAG1 TPM2 TMED9 LMO7 COX7A2 PM20D2 EAF2 TMEM258 TSLIG3A MRTFB ZFAND2B TCEA3 ZNF251 PLXNA1 INTS13 EBP PRDM8 ZNF671 THOP1 DHRS3 HACD3 CEP44 SNAP47 BEX4 REXO2 GPX7 CLCC1 RASGRP3 PIP4K2C MTHFD1 C21orf91 PRKRA SEMA4F ZNF75A USP46 PTCH1 CCDC91 KANK1 SCRN2 KIF3A AKT3 PHGDH HID1 LSM5 WDR73 CD320 GLDC GFOD2 MRPS31 TCEAL8 SEPHS1 HDDC2 SNX22 CTSF PARP16 DLEC1 ZNF827

Column: srep02327-s1.pdf-1628-FARSB
Caption: Supplementary InformationSupplementary Information
Genes (108): RABAC1 RPS27L RAD51C ZNF540 CLYBL DBN1 ZNF248 FCRLA TSEN2 QPCTL LIPE VMAC NT5DC2 ABO ZFP3 MAGEH1 C14orf132 ITGA3 WASHC1 ZNF420 SSPN MREG ZNF202 PGAP1 HOOK2 FKBP2 SPCS2 RAB39B SELENOS OSGEPL1 GGH DOCK3 GCNA FBXO46 FAM171A1 DACT1 ZNF439 ZNF551 PARP2 TMEM25 CCDC167 ACTR5 MTUS1 LDOC1 MCPH1 COL19A1 MRPL1 PLEKHG1 IPO4 DERL2 C19orf53 ATG9B ANKS6 ZNF324 LSM2 ZNF708 CARMIL1 MAGOHB SBDS RADX OTUD7B WFS1 USP30 SPEG TCL1A PDIA5 LRRC37B GPANK1 CCDC85C MTRF1 SDF2L1 PPAT PBX4 PAIP2B KYAT1 SUPV3L1 MRPS33 ZNF331 PGAP2 KDELR2 RBMX2 CDC37L1 SLC25A4 CORO2A ZNF43 ZNF138 ADAM22 ANKRD23 PHC1 EDAR MOXD1 CCDC32 ALDH1L2 ZNF287 TIGD1 APOBEC3G ZNF525 DLG3 DGCR6L RPL7 CREB3 CRYZL1 CRIP2 NOMO2 POLR3D ELAPOR2 TMIGD2 DRC2

Column: srep02327-s1.pdf-1628-NANP_COL8A2
Caption: Supplementary InformationSupplementary Information
Genes (97): AP3M2 ACBD4 NECTIN1 LRRC8C DNM3 SHTN1 CLIC2 GADD45B LIG1 RAB24 GPD1L PCYT2 LRATD2 CARMIL1 TMEM121B ARHGAP29 NHLRC4 ZNF551 SLC25A38 MRPS33 WWC2 RILPL2 DZIP3 NPAS2 UBTD1 SERPINB8 NHS FCAR HEBP1 ZNF708 MMP19 LSM2 NRP2 MICAL2 MTUS1 CDC14A SEMA4F AEN CPNE8 GALM SLC29A3 CEP120 TSEN54 ARSD MCOLN3 CLEC1A XXYLT1 CSGALNACT1 GAL3ST4 S100B ARHGAP21 NMRK1 GSN TAF1D UNC5B CDKN1A PLIN3 ATP1A3 SPEG SIGLEC9 CEBPA P2RY2 PHC1 CERT1 CDK2AP1 CENPV RENBP DUT AXIN2 RPS21 FAM171A1 CTSL LY86 SLC39A1 LAMP2 WLS SOCS2 PBX4 MS4A14 TMEM144 RPL34 ZNF107 ADGRA2 GALT SFMBT1 ETV6 SLC46A2 FXYD6 NBPF3 PKIA SELENOM RINT1 IL13RA1 PDE4D RNF13 S1PR3 GALNT12

Column: srep02327-s1.pdf-1629-ZNF181
Caption: Supplementary InformationSupplementary Information
Genes (92): KDELR1 ARMH1 LMNTD2 NTN4 CENPV RPGRIP1L ZNF117 GPRC5D BCAR3 ZNF208 ALG5 IFI27L1 MCOLN3 ELOF1 NUS1 MED7 NPAS2 PYCR1 EBF1 RFC3 PXMP2 CELSR3 HAGHL CNKSR2 DPYSL4 ATP1A3 KCNN3 ZNF616 PSMD8 PALD1 SEMA7A CDHR3 SALL2 RASSF6 WNT7A ZNF256 AGAP1 NUP37 NEK8 PKIG GALK2 BHLHA15 IDE POLR2D ACAD11 RBM11 NHLRC4 KCNH8 HLF LRRC59 PHLDA1 CNKSR1 RAPGEF5 NBPF3 EML6 PKHD1L1 MECR ZNF614 CCNB1 DNAJC1 MIEF2 TMSB15B SLC16A14 PAX5 SELENOM SLC2A5 KRT1 ZSWIM5 ELAC1 VPREB3 SLC30A4 IGF1 CMSS1 GNRH1 CACNA1F DRC9 MRPL46 CADM1 S100B PFN2 TNFRSF13C AJM1 COL6A1 FBLN2 PLAAT2 POLR2L RILPL1 EPPK1 TXNL4A EMC7 ZCCHC17 DBH

Column: srep02327-s1.pdf-1629-PFN2
Caption: Supplementary InformationSupplementary Information
Genes (49): KANK1 ZBTB47 ZFAND2B LIPN PTPRM AGFG2 ZNF703 TMEM25 GFOD2 AK5 SLC1A3 ZNF385A RPL27A RPL38 KYAT1 PRPS1 EDAR LSR HAGHL CD209 FIG4 ZNF287 RALB USP46 PPP1R13B INSR CD2 GALK1 C12orf57 DNMT3A MRPS31 B4GALT5 NT5DC1 STN1 LTK TRAT1 BCAR3 RALGAPA1 ACVR1B HDX RNH1 ENC1 MLLT3 RPP25 PLAGL1 RAD51C EIF2D SIT1 MID2
